Paper: PMC10767138
Gene lists read by software from the paper's tables and supplementary files (Rummagene). Names were converted to human gene symbols, whatever the organism studied; row order is not kept.

Column: 41598_2023_50684_MOESM5_ESM.xlsx-ZT00_occl_v_open_retina-gene_name
Caption: open control eyes varied markedly by time of tissue sampling (Table 2; Suppl. Tables **S2**)  Supplementary Table S2A
Genes (22): SPRED1, MAPK4, LONRF1, LONRF3, GABRR2, CMIP, NADK, NOG, UTS2B, TMEM196, PWP1, PRDM1, ARID5B, DUSP4, PDP2, CALCA, G0S2, C1orf21, BMP2, ACSBG2, RAD54L2, PCSK1

Column: 41598_2023_50684_MOESM5_ESM.xlsx-ZT04_occl_v_open_retina-gene_name
Caption: open control eyes varied markedly by time of tissue sampling (Table 2; Suppl. Tables **S2**)  Supplementary Table S2A
Genes (54): GDF11, FOXD1, NOG, KCNK9, CRHBP, DOCK5, VIP, LAMB1, EMILIN3, AOPEP, HDAC4, MDK, WFDC1, PDE10A, UTS2B, ALDH1A1, NR2F2, APOC3, SPON1, ECEL1, ALKAL2, PARVB, RHOBTB1, ADCY8, UNC5C, SLC4A4, TBX5, PNPLA3, GDF6, FREM1, ZHX2, WIF1, BMP2, SMOC2, FBN3, L3MBTL3, MIEF2, GLS2, G0S2, NR2E1, PLD5, MGP, COL9A2, KIFC3, RASSF7, CCN5, DUSP4, HTR7, GNB1, RSPO2, GRB10, DIO2, PDE3A, PPP2R5D

Column: 41598_2023_50684_MOESM5_ESM.xlsx-ZT08_occl_v_open_retina-gene_name
Caption: open control eyes varied markedly by time of tissue sampling (Table 2; Suppl. Tables **S2**)  Supplementary Table S2A
Genes (101): SLC39A11, GRB10, UNC5C, COBL, ALAS1, IMPG2, VAT1L, CXCR4, DUSP4, MAFF, NRSN1, CNST, SLMAP, RDH10, GPC5, DIO2, EGR4, NTS, CREB3L1, KCNMA1, NAALAD2, GAD2, TSPAN10, ADCYAP1, RHOC, NCBP3, TH, CBFB, ST8SIA5, DYRK3, SLC1A2, LMNB1, PCSK1, LONRF3, ACSL5, DEK, KIT, SLC25A48, SYNE1, GABRA6, RSPO2, CNTF, SDC4, SOX10, SLC6A17, TOM1, SPRY4, MMP9, NUP210, VEPH1, ADAMTS2, CA8, UTS2B, KCNQ4, HIF1A, ARID5B, NPAS2, MYRF, CD36, TRIAP1, GREM2, ALKAL2, CAPN13, GAS2, SMOX, HSD17B3, PIK3R5, GLP2R, SEMA3B, WNT9A, SCG2, EGF, CAMK1D, SPON1, ADORA2B, TMEM86A, DCLK3, CRISPLD1, GJC3, PDE3A, SYT13, CFAP100, SH3GL2, SVIP, GCG, PDGFC, VIP, BDNF, RBPJL, NOG, DUSP7, MXI1, PRIMPOL, GLCCI1, ENTPD1, DMD, GLS2, KCNA4, MAFK, MPRIP, NAPEPLD

Column: 41598_2023_50684_MOESM5_ESM.xlsx-ZT12_occl_v_open_retina-gene_name
Caption: open control eyes varied markedly by time of tissue sampling (Table 2; Suppl. Tables **S2**)  Supplementary Table S2A
Genes (18): MMP9, MAFF, VIP, NOG, GCG, ACOX2, CRHBP, UTS2B, HBEGF, NTS, TH, ERO1A, CREB3L1, PCSK1, GAD2, DIO2, GLS2, DUSP4

Column: 41598_2023_50684_MOESM5_ESM.xlsx-overall_occl_vs_open_retina-gene_name
Caption: open control eyes varied markedly by time of tissue sampling (Table 2; Suppl. Tables **S2**)  Supplementary Table S2A
Genes (21): PCSK1, ARID5B, TMEM196, DUSP4, PWP1, UTS2B, MAPK4, BMP2, LONRF3, G0S2, PRDM1, RAD54L2, CALCA, CMIP, C1orf21, NADK, NOG, LONRF1, GABRR2, SPRED1, PDP2

Column: 41598_2023_50684_MOESM9_ESM.docx-0-Gene_Name
Caption: open eye expression differences at more than one time in either tissue (Suppl. Tables **S4**)  Supplementary Table S4B
Genes (66): PKP2, VGLL3, MICAL2, TFDP2, NGF, NELL2, MYL3, ASB2, LECT2, PDGFD, GRM3, ID2, PGR, TBC1D8, OXSR1, FREM1, CYGB, SEPTIN5, MCC, GFPT2, PSPC1, LRIG1, BMP3, TMEM47, SARNP, MXRA8, GDPD4, MAPRE2, DEPDC1, MCM6, GJC2, CIBAR1, TNFRSF19, C1orf198, RGS16, HAS2, HTRA3, STC2, SLMAP, FHL3, FXYD6, KRT7, DEFB4A, NPNT, RGS8, CLCN1, HTR1B, PPP4R4, OLFML1, PTX3, LMO1, WNT4, DSP, SPSB1, C1QTNF7, CER1, THY1, CORIN, TGFB3, ATOH8, SKIL, PROK2, ID3, DIS3L2, PTHLH, CALHM5

Column: 41598_2023_50684_MOESM8_ESM.docx-0-Gene_Name
Caption: open eye expression differences at more than one time in either tissue (Suppl. Tables **S4**)  Supplementary Table S4A
Genes (26): PCSK1, NOG, CRHBP, BMP2, ARID5B, GRB10, MXI1, DUSP4, SPON1, ALKAL2, MMP9, NTS, CREB3L1, UNC5C, LONRF3, UTS2B, VIP, GLS2, DIO2, RSPO2, G0S2, MAFF, GCG, PDE3A, TH, GAD2

Column: 41598_2023_Article_50684.nxml--Retina
Caption: t ime” to identify genes where the expression pattern beneath a diffuser varied over 2**4**  Genes with expression differences between the occluded versus open eye interacting with time over the full 24-h periodNOS1CNKSR2GIN1SGO1CD24TMEM59LIGF-IASTN1CDH8CACNB3NCAPG2NUSAP1PISDFOXM1
Genes (13): SPON1, GLS2, PCSK1, DUSP4, DIO2, UTS2B, MAFF, PER2, BMP2, NADK, TH, VIP, UNC5C

Column: 41598_2023_Article_50684.nxml--Choroid
Genes (13): MGP, COL9A2, RSPO2, MFSD2A, PRDM1, G0S2, PDE6B, NR2F2, HBEGF, ACOX2, NOG, PWP1, CRHBP

Column: 41598_2023_Article_50684.nxml--Unnamed_2
Genes (14): RGS8, NSMF, ID2, TGFB3, KRT40, ATOH8, VGLL3, ADGRB2, LBH, RASL11A, RGS16, WASF1, SLMAP, ID3

Column: 41598_2023_Article_50684.nxml--Unnamed_3
Genes (16): NMUR1, LIX1, FXYD6, RAB3A, GPRIN2, CCN1, SNPH, SKIL, ETV6, NPTXR, BTG2, SAMD11, MSI1, INTS11, C1orf198, EML5

Column: 41598_2023_Article_50684.nxml--Unnamed_4
Genes (11): SYT9, ID4, CDR2L, LECT2, DEFB4A, TMEM100, LYG2, ARK2C, TBC1D9, DIS3L2, CDC25A

Column: 41598_2023_Article_50684.nxml--Unnamed_5
Genes (14): CD24, TMEM59L, CACNB3, FOXM1, CNKSR2, NCAPG2, PISD, ASTN1, CDH8, NOS1, IGF1, GIN1, SGO1, NUSAP1

Column: 41598_2023_50684_MOESM7_ESM.xlsx-S3A_Retina-gene_name
Caption: for retina and choroid (see Suppl. Figures S1A, S1B, Table 4, and Suppl. Tables **S3**)  Supplementary Table S3
Genes (27): VIP, COL9A2, MAFF, PCSK1, MGP, NADK, BMP2, RSPO2, ACOX2, SPON1, NR2F2, CRH, PRDM1, PDE6B, TH, GLS2, PWP1, MFSD2A, PER2, NOG, DUSP4, G0S2, UTS2B, DIO2, HBEGF, UNC5C, CRHBP

Column: 41598_2023_50684_MOESM7_ESM.xlsx-S3B_Choroid-gene_name
Caption: for retina and choroid (see Suppl. Figures S1A, S1B, Table 4, and Suppl. Tables **S3**)  Supplementary Table S3
Genes (58): NCAPG2, CDR2L, NSMF, CDH8, EML5, SYT9, ASTN1, DEFB4A, GPRIN2, CLCN1, GFPT2, KRT40, NOS1, INTS11, IGF1, MSI1, NMUR1, RAB3A, FOXM1, TMEM59L, CACNB3, SNPH, SLMAP, ADGRB2, TBC1D9, RASL11A, SAMD11, FXYD6, ARK2C, RGS16, CD24, CNKSR2, LBH, SKIL, SGO1, TGFB3, CDC25A, GIN1, LIX1, C1orf198, LYG2, RGS8, BTG2, ID3, WASF1, NUSAP1, PISD, LECT2, WNT4, ID4, DIS3L2, ATOH8, NPTXR, CCN1, TMEM100, VGLL3, ID2, ETV6

Column: 41598_2023_50684_MOESM6_ESM.xlsx-ZT00_occl_v_open_choroid-gene_name
Caption: open control eyes varied markedly by time of tissue sampling (Table 2; Suppl. Tables **S2**)  Supplementary Table S2B
Genes (32): SMURF1, RSPO2, VGLL3, CDON, HAS2, KRT7, C1orf198, GAS1, PTHLH, CORIN, MYL3, CLEC3B, PTX3, NGF, TNNT1, PDGFD, GJC2, CCN1, GRM3, CALHM5, IGF2, BMP3, POFUT4, NELL2, PLLP, ASB2, SLMAP, HTR1B, PPP4R4, CER1, HTR2B, C1QTNF7

Column: 41598_2023_50684_MOESM6_ESM.xlsx-ZT04_occl_v_open_choroid-gene_name
Caption: open control eyes varied markedly by time of tissue sampling (Table 2; Suppl. Tables **S2**)  Supplementary Table S2B
Genes (15): SLMAP, GRM3, KCNS1, LECT2, GJC2, SEPTIN5, TGFB3, VGLL3, DEPDC1, PRR35, CCN5, DEFB4A, CER1, ZIC3, KCTD10

Column: 41598_2023_50684_MOESM6_ESM.xlsx-ZT08_occl_v_open_choroid-gene_name
Caption: open control eyes varied markedly by time of tissue sampling (Table 2; Suppl. Tables **S2**)  Supplementary Table S2B
Genes (581): ADAM11, ATCAY, VASH2, TIMP3, ISLR2, C1orf198, SCAMP5, GABRB2, PGR, ASB2, BLVRA, SH3BGRL2, GALNT17, PLXDC2, CYGB, TMEM37, KLF6, FABP7, DDX11, PDE1B, NPTX1, TNC, CADM2, OTX1, CRHBP, LAMB4, POGLUT2, LIMS2, GPR37, CALHM5, IQSEC3, STMN3, APBA2, VSTM2B, CYP4A22, WDR1, INTS11, ADGRB2, PDGFD, DNAJC27, PLPPR4, CYP11A1, SPOCK2, LRRN1, GDF3, SMPD3, PCBP4, AIFM3, ATP6V0E2, MPP2, SLC1A2, DSCAML1, CNN3, CIBAR1, TMEM154, PPM1H, CER1, UBASH3B, RAB35, UTS2R, MAPRE2, TMEM43, APC2, TPM4, SEZ6L, PPFIBP2, LHFPL4, ING3, DDHD2, CALB2, DCBLD2, GPRIN2, SYP, ERBB4, RGS16, GSE1, THY1, SCN2B, FADS6, ACVR1C, SNCG, TBC1D8, KCNC2, SVOP, TPM3, PACSIN1, UBE2QL1, DPYSL5, MAB21L1, RASL11A, NR1D1, LRTM2, TGFB3, CRYL1, TOGARAM2, ARPC1A, AK5, PDLIM1, LRIG1, AKAP6, LRP11, SFXN3, TUBB6, HHIPL2, STMN2, ZNF385B, TMC7, NUSAP1, TMEM255A, KCTD9, BRSK1, CDH8, BCO2, RGS7, RNF149, EEF1A2, B3GAT2, SNTG1, NELL1, NWD2, MAPT, SLC7A4, GDF11, ADARB1, PEX5L, MAP6, ID3, MYL1, ATG4A, LARGE1, CDV3, HAS2, GPR158, OSBPL5, C1QTNF7, STK3, HK2, ARFGAP3, LRFN2, NGF, POFUT3, MXD4, WFS1, PTPN3, PAICS, TMEM47, JUN, YWHAG, ZNF385A, SLC13A5, RELT, ATP6V0A1, BMP3, VWC2, AQP11, LHFPL5, MSANTD1, FHL3, PCDH17, STX1A, C2CD2, PPFIA4, SPON2, ZNF385C, MAPK10, HYDIN, CCDC93, RAX, ST3GAL6, RAB3A, AMER2, PTHLH, CPNE4, DIRAS1, STX3, PKDCC, NETO2, PRUNE2, ACTR3, APOD, PKLR, RIN2, KAZALD1, CSPG5, TMEM59L, FIBCD1, RPUSD1, DSCAM, FAM110C, CHRM4, SRCIN1, CTSO, NELL2, ACTA2, PITPNM3, RIPK2, STK35, NEFL, PHLDA2, ABHD8, VGLL3, DLGAP3, NTM, SYT2, SLC12A5, LGI3, WASF3, PLAU, CD2AP, CSDE1, ARG2, GABRA2, PFKP, FXYD6, SEPTIN7, NUB1, SNAP91, CEND1, DNAJC6, DEPDC1, GLUL, DEFB4A, G0S2, NRN1L, PENK, SYN3, GALNT14, R3HDML, FNIP2, GRTP1, UNC119, LMO1, F2RL2, TENM1, KCNN1, GRIN2C, IGSF9B, ABCG1, MYL12A, PPP4R4, CHMP4B, TPI1, TRPC6, ATP7B, NIM1K, CACNA1D, MEOX2, PGAM1, CRYM, KBTBD11, NPNT, WNT4, TRIM9, SUSD5, CSRP2, INA, GABRA1, SLC25A5, NDRG3, STC2, RTN1, C1QTNF12, KLHDC7A, TMEM8B, FGF1, GOSR1, RAB11B, PPP2R2C, TTPAL, COLEC10, EFR3B, NOC3L, ANXA5, TBC1D9, CACNB4, MDGA2, DGAT2, EPX, RELL1, RAB22A, ELAVL4, NOS1, SCCPDH, GJC2, GUCY1A1, PLEKHB1, SPIRE2, PIGN, PTPRO, HEBP2, ASTN1, CDIP1, PROK2, RSPO4, PHYHIPL, AVPR2, PLCH2, NEFH, GABRB3, PLOD2, PALS2, KCNIP2, FHL5, SYT7, PPP2R2A, MSI1, CHRNA7, RCSD1, C3orf70, TPPP3, GPR37L1, HTRA1, B3GAT1, SLC6A2, NFKB1, CDC42, FAM114A1, DPYSL4, CACNG4, STK32C, RAB30, NDRG4, SPSB1, ARHGAP44, SLC34A2, SYNDIG1L, ITGA9, NUCB2, NPY2R, VIPR2, WBP2, GABRD, SLC22A3, SORD, CDH11, NGLY1, RSU1, YWHAZ, TMEM132B, ITM2C, SLC30A8, ID2, LIN7A, TENM2, CERS1, AKR1B1, ATOH8, PKN1, SLC4A8, SGIP1, IGSF21, SCN5A, CHRNA4, AHCYL2, WFIKKN1, SCN2A, LDHA, MXRA8, ENTREP2, STON1, GRM4, SCG5, TMCC2, SDC2, ASIC4, GRIA3, PLCXD2, IRAG2, SNCB, PDE4B, TMEM53, PAX6, LAPTM4B, STXBP6, FAIM2, HCN2, MEIS2, IFNGR2, CHRDL1, BAMBI, ABCB11, ATP10D, CRTAP, RGS8, CMKLR2, RIMS2, SH3GL2, GRIK1, VSNL1, DCLK2, NECTIN1, PPID, LRFN5, APBB1IP, SEPTIN5, SLC6A17, TSPAN4, ZNF804B, UNC5A, GPI, IRF2, SLC8A3, CFL2, CX3CL1, PLK2, GLRA1, CAMK2B, GABPA, KCNAB2, SCRN1, PMM1, COL9A3, NAPB, CYTH3, ENO1, GNAO1, DIPK1B, RASD2, KCNE4, ABAT, ERP44, GLP1R, ELFN2, SAMD14, CDH22, ZBTB1, SAMD11, MREG, CPNE3, SNPH, GAREM2, MCM6, SLC7A14, S1PR3, CLIC4, RNF157, GALNTL6, HCN1, NRG1, IPO7, ITGA4, PHACTR1, CCDC85A, CELSR2, FAP, SLC24A3, FBXL16, NRIP3, MCC, BMP2, SARNP, MICAL2, SYNGR1, BSN, CPED1, PODN, PARP6, MAST1, EIF5A2, CACNG5, SEMA4G, CHLSN, JAKMIP3, ALDOC, DNER, PGGT1B, C11orf87, AKIRIN2, PLCD4, KIF1A, SHISA2, LINGO3, CPNE1, CHRNB2, CACNB3, NMNAT2, CORIN, ASIC2, CDC42EP3, PPEF1, PPAT, TRHDE, MAPRE3, FPGS, AGMO, MIF, RND1, PFKL, TAGLN3, LRRC73, FOXS1, SEPTIN3, CSDC2, COLEC12, RGL1, IRX6, TMTC1, CA9, KCNH6, PGK2, CDK5R1, EIF2S2, RAP1GAP, SCG2, DYNC1I1, AMPD3, TSPAN2, FSTL1, MDGA1, WDR17, ACHE, ST8SIA5, GRIN2B, HID1, FZD9, GPR161, NCALD, FSTL4, PLEKHF1, OPTC, ASPHD2, NICOL1, PDE6B, LARP6, PSD2, VTN, LYG2, LRRFIP2, BASP1, SLMAP, CHRNB4, AGPAT3, PTPRN, SLC1A3, SFRP1, PCDHAC1, EDNRA, PKP2, FGFR4, C1QTNF4, SYT9, KCNJ3, CKB, QSOX1, SYNDIG1, DEPTOR, SYBU, ROM1, NIPAL1, ADGRB1, AIDA, NRXN3, RALYL, TOR4A, PARVA, HTRA3, NPTXR, RAB11FIP4, CA10, SYT1, UCHL1, GNAS, RHBDL1, PTX3, TRARG1, PLS3, GFPT2, GRM3, DPP6, ABCG4, SH3BGRL, ID4, MLLT11, SEC61A1, OLFML1, SPIRE1, HTR1B, GDPD4, SLC16A3, LECT2, CNN2

Column: 41598_2023_50684_MOESM6_ESM.xlsx-ZT12_occl_v_open_choroid-gene_name
Caption: open control eyes varied markedly by time of tissue sampling (Table 2; Suppl. Tables **S2**)  Supplementary Table S2B
Genes (43): CORIN, RGS16, LRIG1, RGS8, SARNP, WNT4, FXYD6, CER1, DEPDC1, INHBB, GFPT2, C17orf58, PTX3, STC2, C1QTNF7, FHL3, CLCN1, CCK, ASB2, CPLX4, PTHLH, MAPRE2, CDCA7L, FGFR3, MYL3, MXRA8, ID3, PPP4R4, FZD4, ACTC1, ATOH8, LMO1, GRM3, ID2, LIMD2, GDPD4, TNFRSF19, SPSB1, TBC1D8, ANGPT2, GNAL, BMP3, ELMOD1

Column: 41598_2023_50684_MOESM6_ESM.xlsx-ZT16_occl_v_open_choroid-gene_name
Caption: open control eyes varied markedly by time of tissue sampling (Table 2; Suppl. Tables **S2**)  Supplementary Table S2B
Genes (77): SFRP4, NELL2, RRM2, PTHLH, KCNS3, LBH, CYGB, TCN2, RAB7B, IL17D, OLFML1, CLCN1, DIS3L2, LEF1, HNF4A, SMC2, SMC1B, MCM6, NASP, NRGN, SELENBP1, NCAPG2, SLC38A8, YWHAH, GEM, FAM20A, TMPO, BICD2, FREM1, GFPT2, THY1, HTRA3, TNFRSF19, GASK1B, AXIN1, C1QTNF7, HTR1B, SLC38A4, AXIN2, TMEM100, ETV6, C17orf58, KALRN, CPA6, IFT88, HELLS, NSMF, IGF1, B3GNT7, BCDIN3D, CALHM5, MICAL2, SERPIND1, SKIL, CKAP2, DSP, ACTC1, BMPER, SLC2A6, GMPR2, GDPD4, CRABP2, BMP3, TFDP2, QSOX2, OXSR1, PSPC1, TMEM47, XPR1, DUSP21, HMMR, KCNV2, CORIN, COX10, CILP, USP1, CYBA

Column: 41598_2023_50684_MOESM6_ESM.xlsx-ZT20_occl_v_open_choroid-gene_name
Caption: open control eyes varied markedly by time of tissue sampling (Table 2; Suppl. Tables **S2**)  Supplementary Table S2B
Genes (145): ACSM3, FBLN5, CNKSR2, PICALM, TNR, CEMIP, ARHGEF28, GPSM2, NUMB, ZBTB39, UHRF2, CD24, DOP1A, P2RY14, PTHLH, CORIN, CNTD1, CYGB, ALS2, NFXL1, LRIG3, HTR1B, ACTN2, CCT2, TAF4, GRM3, CHADL, FBXL22, UPK3A, ARK2C, PTGFR, DPY19L3, CHM, ACTC1, SCUBE1, TFDP2, VEZT, BRAP, EDNRB, MRTO4, AARS2, PCNX4, C17orf58, FBP1, POLR3E, SLC6A9, JAM2, PROK2, SKIL, DYNC2H1, MSX1, CRMP1, GFPT2, GFAP, MCC, CALHM5, PSPC1, PKP2, DSP, CER1, CDC25A, SOX2, TBC1D22B, DIAPH3, ZNF507, ERCC6, SBF2, GSTT1, OVCH2, MTMR4, B3GNT5, PHOX2B, GCHFR, RAB3GAP2, TAAR9, BRD8, TRMT44, HTRA3, TBC1D32, FGL2, OXSR1, ASB2, EDN1, RPS6KC1, ANKS3, ZFAND2A, NRCAM, HAS2, KRT7, TMEM123, COG3, LTO1, TSHZ1, CDR2L, DIS3L2, FGF7, THAP4, NPR3, KCNJ15, SH3BP4, MXRA8, F5, CFTR, CNOT10, IL13RA2, CLOCK, PTX3, NPNT, HCFC2, GIN1, DAB2, ABLIM1, MSI2, CSMD2, FREM1, CBLB, PLP1, PGR, NPPC, DRD3, TIMD4, PDGFD, GSN, CYP24A1, DLEC1, ZBTB6, SETD6, CIBAR1, TSLIG1, BMPR1B, ARFGEF3, NFASC, LRP1B, PAK5, SLC9A3, DEPDC1, SUSD1, NALCN, KLF2, PPP1R16B, UBOX5, PLA2G6, FANCB, KLHL10, NT5M

Column: 41598_2023_50684_MOESM6_ESM.xlsx-overall_occl_vs_open_choroid-gene_name
Caption: open control eyes varied markedly by time of tissue sampling (Table 2; Suppl. Tables **S2**)  Supplementary Table S2B
Genes (28): ASB2, MYL3, BMP3, NGF, KRT7, PDGFD, MBP, SLMAP, C1QTNF7, PLLP, CLEC3B, GRM3, TNNT1, C1orf198, HTR2B, PTHLH, IGF2, POFUT4, GAS1, CORIN, PPP4R4, VGLL3, GJC2, HTR1B, CDON, SMURF1, PTX3, CER1
